Gene lists read by software from the paper's tables and supplementary files (Rummagene). Names were converted to human gene symbols, whatever the organism studied; row order is not kept.

Genes (7): DNMBP, GJD2, RNF212, SOX10, SRRM2, TNFRSF13B, TRPV4
Column: 12887_2018_1139_MOESM4_ESM.docx-0-Gene
Caption: Finally, eight variants of seven genes were selected as possible pathogenic mutations (Additional file **4**)  Summary of the eight candidate variants in the proband that were detected by whole exome sequencing. The SOX10 mutation was indicated in red. (DOCX 20 kb)

Paper: PMC5966879
